Paper: PMC8514722
Source: Rummagene, which extracts columns of genes from supplementary tables. Genes are given as human symbols even where the study used another organism, and not in the table's order.

Column: Table_3.DOCX-0-Symbol
Caption: seven transcription factors in the dataset revealed that NFIL3 exhibited the most significant expression (**Supplementary Table 3**)  The differential expression of the seven transcription factors in the dataset  Click here for additional data file
Genes (7): EGR1, FOS, GATA2, JUND, NFIL3, NR4A2, PLAG1
